Paper: PMC6199335
Gene lists read by software from the paper's tables and supplementary files (Rummagene). Names were converted to human gene symbols, whatever the organism studied; row order is not kept.

Column: 41598_2018_33868_MOESM3_ESM.xlsx-MS_Parental_MDA-MB-231-Unnamed_3
Caption: EVs were isolated from pre-purified conditioned medium (CM) derived from parental MDA-MB-**2**  Supplementary Dataset File 2
Genes (1125): DDAH2, THBD, PSMA3, VCP, MYO1C, SMPDL3B, PDCD6IP, RAP1B, YBX1, TPM4, HSPE1, LNPEP, CAP1, CHMP4B, PTPRK, ISG15, EIF4B, NAPG, SAR1A, PSMD2, PSAT1, RHOA, CD81, LIMS1, GNAQ, STOM, ANTXR1, MIF, ARL4C, RAB8B, CTSD, RHOG, GOLGA7, NCSTN, SEC23A, G6PD, LMNA, GPRC5A, CD58, BAG2, ACVR1, RAB3A, PRKAA1, TRIM28, ACTN4, CLU, RHOF, DDAH1, UCHL3, CCT8, JUP, TMSB4X, FKBP1A, WDR77, SNRPD2, SFN, PSMD14, CUL3, ZYX, CAPNS1, CORO1C, ITGAV, CHMP2B, HEG1, PRDX5, HPCAL1, NCAM1, GLTP, EZR, PTGES3, EPN1, CFL1, TACSTD2, STX4, ZNF239, SNTB1, NEDD8, RPL10, RANBP1, STMN1, DIP2B, PPP1CC, WDR1, TBCA, AGRN, RAB5C, HSPH1, FERMT1, HYOU1, NUMB, PA2G4, PLAU, PAK2, OXSR1, CYFIP1, HINT1, CHMP2A, GGCT, RPL34, CTNNA1, GNB1, CYFIP2, ATP6V1B2, PLXNA2, FHL2, PALLD, SLC4A7, DHRS2, PTPRM, BLMH, MMP14, XRCC6, SMURF1, PSMC2, WBP2, EIF4H, RHOB, LAMA4, RPS7, MCAM, SLC12A2, SCARB2, ATP2B1, ENG, IFITM3, TES, EEA1, HSPA5, NAMPT, CFL2, PTMA, NME1, SH3BP4, CCT4, PSMB7, PDE8A, LARS1, AP2M1, RPS17, ARPC3, SEPTIN7, DHX15, PANX1, RPS18, RAB14, TNC, THOC2, RAB32, IL1RAP, ALCAM, SCRN1, NCKAP1, SLC7A5, NPC1, CDC50A, WDR20, DOCK10, SNAP23, PODXL, VPS4A, HNRNPU, SLC1A5, LAMB3, PLP2, CHMP3, LAMP2, HNRNPA3, TSPAN9, GPRC5B, SLC6A6, RPS10, CALB1, GART, PI4K2A, FAS, SVIP, HSPA9, RALA, LGALS3BP, CD33, FHL1, PNP, SKP1, TNFRSF10A, RPL13, GLG1, OSTF1, STK26, NNMT, TRIP10, INPP5A, COL4A1, EPB41L2, ACSL3, CSE1L, RPL28, PCMT1, PTPRG, SLC26A2, PSMC1, CSNK1G2, SPTAN1, NIBAN1, PLSCR3, IGF1R, SLC39A6, ASNS, GNB2, RPS6, MTHFD1, GNG12, ARL1, PAGE5, COL6A3, TMBIM1, DSTN, PCDHGC3, GSTO1, RPS11, ARHGDIA, YWHAZ, ARF4, SMS, GET3, H3C15, CAPN2, ARHGEF5, SLC35F2, COTL1, RAB10, AHNAK, POLR1C, RPS9, ATP1A1, ITGB4, KIF23, QDPR, MYO10, PCNA, LIN7C, IGSF8, SCRIB, TINAGL1, RAB5A, FN1, EVA1B, VAMP7, ALDOA, STK10, PSMA7, LRP10, COL4A2, F3, PRKAR1A, PAFAH1B1, KHSRP, YWHAQ, MAPK1, NUDC, TKT, HNRNPK, TARS1, IGFBP7, HNRNPA2B1, FTH1, VAT1, DSG1, ACOT7, DIAPH1, BRK1, RAB27A, C12orf57, UAP1, TXNIP, SNX3, CLDND1, TLN1, SLC8A1, CMPK1, KPNA2, SLC5A3, FARP1, MAPK15, TPD52L2, CUTA, RSU1, GBE1, RAB34, SPANXB1, CD46, FAM3C, PDCD10, S100A11, EIF3M, RPL29, DYNC1H1, ETF1, PLAUR, AXL, HSP90AB1, TUBB8, PHGDH, RPS13, RIPOR1, PXDN, SLC5A6, VPS29, PVR, ANXA10, BASP1, CTNNA2, EIF3B, SNTB2, HMGA1, CXADR, PLEKHB2, PFKP, TSPAN6, EVA1A, SLC16A3, EPB41L3, RPS20, PSMD3, EHBP1L1, CNP, ATXN10, STK11, RHOC, SRC, TRIM25, NHERF2, CA9, SLC44A2, RFTN1, TOM1L2, TAGLN2, AFDN, PLS3, MAPK1IP1L, UBASH3B, PPP1CB, UMPS, GSTM3, NT5E, TWF1, ACLY, NUTF2, FMNL2, GOT1, REXO2, MEAK7, ABCE1, STX3, IDE, CPNE1, AP2A1, NINJ1, RPLP2, CAB39, RELL1, HSPG2, NDRG3, EPRS1, PKP2, STEAP3, GMPS, PFDN2, HTRA1, AHNAK2, PSMB1, SLC38A2, GNG10, MDH1, PSAP, KPNA4, GNG5, PSMA1, SRI, PFDN5, CRKL, STK24, DPYSL2, TSG101, LYPLA1, TUBA4A, ENO2, STMN2, DARS1, EIF2S2, PLSCR1, CAPZA2, CHMP4A, LAMP1, TSPAN14, GNA11, ITGB3, PLAT, ARF6, LRRC1, ZC3HAV1, PTGFRN, WASF2, SERPINE2, PARK7, CSPG4, ARAP1, SLC38A1, PAG1, B2M, FHDC1, ADSL, DCUN1D3, TPI1, XRCC5, VARS1, SNRPE, ATIC, PEPD, COL13A1, PSMA2, ARHGDIB, CSNK1G3, CD59, PSMA4, PSMD12, NHERF1, VPS4B, SERBP1, RP2, LAMTOR5, PLCD3, CDC37, EIF4G1, SLC31A1, SBSN, CSRP1, HLA-B, PCBP1, STIP1, ACTG1, DSG2, CD274, CLIC4, SEC13, IGSF3, RAB23, RAP2A, ALDOC, PHLDA3, FYN, PLCB4, MELTF, CNDP2, GNB4, RB1CC1, MICALL1, PARD3, SLCO4A1, ECPAS, AKR1B1, NPTN, MET, VTA1, SERINC1, TMED10, EHD4, GNAI1, TTC7B, VN1R5, PIP4K2B, ATP2B4, ARF5, JAK1, PIP4K2A, PHLDA2, HSPA8, SERPINB5, YARS1, EIF3L, EFNB1, ADAM10, LAMB1, NDRG1, RPS14, HLA-C, RAB11B, TUBB4A, EEF1B2, TCP1, EGFR, RPL10A, VANGL1, NOTCH2, CD9, ACTB, COPS3, SCAMP3, C1QBP, MFGE8, DDB1, SLC39A10, NPM1, CAND1, RPS24, CTNNB1, STRAP, GNG2, PRMT1, FAT1, PDCD6, DCBLD2, JAM3, PRDX1, CCN1, NRP1, CRIP2, EIF4E, SYPL1, DNM1L, CACNA2D1, GNAI3, ITGA2, IGF2R, EEF1E1, ACTR1A, STAM, PLXNB2, TFRC, RPL19, PRDX2, TUBB3, FABP5, BAG5, CD47, EIF3H, RPL7A, UGP2, BOLA2, ALDH16A1, AKR1A1, SLC16A1, PTTG1IP, PFN2, HNRNPM, ENPP1, AMIGO2, LPP, CD63, S100A13, SLC1A4, ITGA4, EEF1D, CHMP1A, NOG, EEF2, RUVBL1, OLA1, ADGRL2, RPS2, MVB12B, KPNB1, VPS37B, ACTR2, IPO7, SPTBN1, CDC42, HGS, PSMC6, CUL1, RPL30, LYN, FLNA, PPP1R14B, GLIPR2, PSMD13, PTPRE, RPS15A, UBA1, ESD, RPS12, POLR2H, ANO6, NRAS, PPA1, EIF6, CCT6A, EPHA4, RAP2B, RPL21, LGALS1, ASPRV1, ELOB, LYPLA2, PGM3, RAB3B, PGK1, FLNB, PLXNA1, MYL6, BSG, GSTP1, STX2, CMTM6, PEF1, BAIAP2, CD70, ENO1, ITGB5, CCNY, SFPQ, NAP1L1, YKT6, ABCC1, KCNN4, USP5, LDHA, ITGB1, MVB12A, TGM2, RPS23, DLG1, TRIP6, TPM3, CEP15, CASP14, ACTN1, CAPN5, SUGT1, LOXL2, SEC24C, ACTR3, LAMA1, IARS1, XPO1, TXNDC17, CD55, RPLP1, RAB7A, FKBP4, RPL23, EHD3, ILK, LRRC7, SERINC3, PSMC5, SDC4, TSPAN4, SPAG1, RANGAP1, TXNRD1, FASN, SLC39A14, ARPC4, VPS35, TPBG, PDCD5, RHBDF2, RAB35, YWHAH, SLC29A1, TGFBR2, PRPF19, EVI2A, TMSB10, TUBB4B, SRGAP1, TSPAN5, RAB18, LRRC8A, EIF3D, AARS1, AP2B1, CHORDC1, CTNND1, BZW1, CD151, KLC1, PSME1, CDK1, CD99, TENM2, SHMT2, ITGA6, GLIPR1, LDHB, PTPRA, ITCH, FARSA, EMB, RPL12, CSTA, ECSCR, PEBP1, CYRIA, PLEC, CADM1, TNFRSF10B, ANXA1, RAB8A, ACSL4, MACF1, MARCKS, CLCF1, EPB41L1, COPA, STX7, EIF3I, IQGAP1, CDC42SE2, PSMA5, FAM171A1, M6PR, LHFPL2, PPIB, TPT1, SH3GL1, AIMP2, MITD1, PTPRJ, PHPT1, IST1, RPL32, SNRPD3, VPS28, EFR3A, EHD2, UBE2L3, TXN, RALB, TNIK, DERA, ATP1B1, TUBA1C, ABI1, CD99L2, AHCY, PGD, ITGA1, STC1, CHMP5, TOLLIP, SCARB1, CACYBP, LLGL1, S100A16, S100A8, ANXA4, PSMB5, CCM2, USP14, AK1, YES1, COPB1, EHD1, CAPZA1, PSMB4, CCT7, EEF1A2, RPL8, MYOF, FAM234A, GNAI2, TUFM, PSMC3, FERMT2, DBI, SLC43A1, RSPRY1, ANTXR2, RAB31, RPL17, DAG1, TAX1BP3, CARM1, PAK4, PXN, HLA-A, NIBAN2, UBE2M, RPL14, IDH1, ANXA5, DNAJC5, SYNCRIP, CCT2, TMEM154, RTN4, ATL3, PLCB3, SLC16A2, ESAM, CD44, ITGA5, RAB1A, ABRACL, DNAJA2, RPL9, NRP2, EMP3, LDLR, HNRNPDL, PEA15, CLIC1, CSTB, SLC52A2, GAPDHS, STXBP3, TUBA1B, TRIM23, NHS, NECTIN2, UBTD1, FMNL1, YWHAB, MAP2K1, PFDN6, ARL15, VIM, RPL22, RPL27A, RPSA, CHMP6, RARS1, GMFB, RPS5, YWHAE, VCL, AP2A2, ERBIN, EIF3F, HSP90AA1, CD276, RPL7, FLOT1, PAFAH1B2, CAPZB, ZDHHC5, ACAT2, PREP, RAB9A, ARPC2, BANF1, CLDN7, GIPC1, RPL6, TSPAN3, IFITM2, DSP, CD2AP, H4C1, SLC3A2, PRNP, NARS1, STXBP1, CNN3, SERPINB6, HPRT1, CROCC, DNASE1L1, GLO1, ANXA7, ITGB6, IMPDH2, ALDH9A1, ANXA3, TAOK3, CPNE8, LASP1, ADH5, MSN, EEF1G, PPP1CA, ARPC1B, PMM2, CALML5, ADAM17, HSPA4, CCT6B, CD109, LAMC1, AHSA1, NUDT5, SLC43A3, MCTS1, PSMA6, ARPC1A, MINK1, RPS25, LGALS3, FTL, SLC44A1, PRMT5, PTK7, ECE1, APLP2, VPS37C, TTYH3, FLOT2, TBC1D10B, ATOX1, ARCN1, WARS1, DYNC1I2, CDH11, HYCC1, DNAJA1, HMGCS1, ROR1, RPL11, HRAS, CCT5, HNRNPD, CNBP, SEPTIN9, NDFIP2, ERBB2, ICAM1, CASK, PGLS, RPL18A, SLK, PAICS, PTPRF, HSPD1, RHEB, PACSIN3, RAB21, HNRNPL, MDH2, SERINC5, CAPG, DCD, TNPO1, PHLDA1, MME, MARCKSL1, FSCN1, RDX, TNFAIP2, UBR4, ATP6V1A, RAB1B, CENPE, LRRC57, PPP2R2A, DOCK9, RNH1, SDC1, PSME3, TRAPPC6B, TFG, CUL2, RAB27B, SLC2A1, PTP4A2, EIF2S1, MYH9, KIAA1549L, NCS1, CPNE3, PKM, DPYSL3, GNA13, PSMB9, EPHB2, MYADM, AIDA, CAV1, HNRNPR, LAMA5, SERPINE1, RUVBL2, CDH13, PACSIN2, GPI, CD82, EIF4A1, PSMB2, BROX, RAC2, LYZ, ANXA6, STON2, LANCL1, PFN1, EIF3A, UBE2N, RPL31, GPC6, CDCP1, PLIN3, EPHA2, CAD, VBP1, GDI2, PSMC4, SQSTM1, EBF2, CTPS1, PSMB6, CSNK1G1, CXCR4, MYO1B, STUB1, RACK1, CIB1, RPL5, ANXA11, PSMB3, CHMP1B, NEDD4L, CLTC, RAP2C, MPZL1, GRB2, RRAS2, ADAM9, PITPNB, BST2, CYBRD1, SNRPD1, ZDHHC20, LCP1, GIPC2, EDIL3, RND3, PLD1, RPS16, GAPDH, GNAS, SLC19A1, F11R, PSME2, SOD1, RAPH1, S100A9, TFCP2, RPL24, RPS3A, TAOK1, ATP2B3, CLMP, SND1, IPO5, NAP1L4, PRSS23, SLC30A1, RASA1, NGFR, COL6A2, PI4KA, COL6A1, SLC6A8, APRT, KIRREL1, NAPA, PSMD1, EIF3E, ARHGEF1, PRDX6, GDI1, CYRIB, SLC7A1, PSMD6, VASP, ARRDC1, PLXNA4, FDPS, PSMD11, RAB22A, PPIA, ABHD14B, VEGFA, SLC1A3, KIF5B, PTK2, RAN, ABI2, MAP4K4, SH3BGRL3, PPFIBP1, S100A10, TM9SF3, BAX, RPS3, PSMD8, CBR1, SEPTIN11, COPZ1, PTPN11, ARHGEF7, SDCBP, MTPN, PYGB, ADD1, RTCB, GLRX3, CCT3, RPL15, RPL18, CUL5, YWHAG, STX6, PPP2R1A, RRAS, RPL3, SNRPF, RPL4, ANPEP, ITGA3, PSMD7, EPS15, ARL3, RAB13, RAP1A, ATP1B3, TUBB6, SLC20A1, KRAS, PABPC1, PTP4A1, AGL, RPS8, OTUB1, S100A6

Column: 41598_2018_33868_MOESM4_ESM.xlsx-CTTN_SH3_Nb2-Unnamed_3
Caption: set out to investigate the effects of ABP nanobody expression on EV release in MDA-MB-2**3**  Supplementary Dataset File 3
Genes (807): PPFIBP1, PDCD10, CFL1, APP, CTNNA1, FHL1, FDPS, HSPA9, CCT2, TFRC, RPS23, YWHAE, ALDH16A1, TRIM28, FAS, ITGA3, LIN7C, RPS12, RPL23, RAC2, CD82, MPP1, PRDX6, TUBA1C, ZYX, LYN, WASF2, SRI, ITGA2, RRAS2, ITGA6, CSPG4, CD58, PFN1, CAB39, STUB1, MIF, ACOT7, RAB13, CSE1L, SH3GL1, SNRPD2, EEF1E1, TPT1, GNAI2, HSP90AA1, STMN1, ACTR1A, YWHAG, ENO1, TGFBR2, AHNAK, ITGAV, STXBP1, CD81, LDHA, GART, GNA13, SEPTIN7, CD70, EIF2S2, THBS2, RPL11, CAD, GNB4, PSMA5, ATP2B4, PSMB5, PPIA, SLC39A14, DNAJA1, GLUD1, PLOD1, TGFB1, HPRT1, ABCC1, ATP1B3, ACLY, NARS1, ADAM9, NCS1, NRP1, RAB8A, CCT5, NME1, PRPF19, TSPAN14, CCT6A, RPL18, EHBP1L1, RAB10, HSP90AB1, PAG1, NPM1, RHEB, PSMA1, CLU, AGRN, RPS18, SMS, PSMC6, LLGL1, NUCLEOLIN, RPS4X, LOXL2, SYPL1, RPL13, GSTP1, NAMPT, CHMP4B, RAP1A, ALDH9A1, COL6A3, VPS25, ABI2, EIF3A, RAB1A, FMNL1, ANXA6, VTA1, PSMD2, VAT1, EEF1G, ANXA3, ATP2B1, FLNC, MDH2, PROCR, EIF3F, RPLP1, NAPG, PA2G4, NDRG1, LAMA1, ARPC3, STX4, IMPDH2, RAP1B, TUBB, PLXNA1, RPS25, SNAP23, ATP1B1, FERMT2, KIRREL1, SYNCRIP, CCT4, DSC1, RAB14, S100A10, EEF2, PSMA7, RALB, SERBP1, RPL7, PAK4, APRT, RPS16, RPL4, VPS35, PSMB6, EHD2, PPP2R2A, AIMP2, RAB5C, NOTCH2, NUTF2, SRP14, HSPG2, COPG1, RDX, EVA1A, FKBP4, SERPINE1, ACTR2, RPL3, MDH1, VCL, ACTN1, RPL6, RAB23, LCP1, COL6A1, AIMP1, CSTA, PLCD3, OLA1, NEDD4L, STC1, SRGN, XRCC6, AIDA, SLC29A1, MVB12A, SEPTIN11, UBA2, EPB41L2, SRC, SFPQ, PNP, VARS1, EIF3I, PAFAH1B1, BANF1, PAICS, VPS28, ARF6, HNRNPC, C1QBP, DCBLD2, YKT6, PHLDA2, PFDN2, ENPP1, PSMB2, RAB32, ACTL8, NPTN, ATP6V1B2, HSPA5, DCTN2, SF3B3, RPSA, ERBIN, NQO1, CCN1, IGSF3, PSMC1, CDH2, RPL7A, CD151, DNM2, YARS1, FASN, CPNE1, SBSN, ARHGEF7, MFGE8, ANXA7, ANPEP, SLC1A5, ATP5F1B, TLN1, PSMA6, NACA, HYOU1, PKM, EIF3B, PCBP1, CHMP5, RPL10A, TTYH3, CAPZB, PSMD12, RAP2C, SLC2A1, RUVBL2, GNB1, RHOC, EFNB1, SLC3A2, RPL30, CAPZA2, BAG3, RPS3A, PFKL, ANO6, NUDT5, TUBB6, COPB2, RPL15, PSMA3, CDC37, YES1, ABI1, F11R, HSP90B1, DARS1, LIMS1, PPP2R1A, GIPC1, LRP1, EIF6, SLC4A7, SLC1A4, TKT, PLXNB2, LAMB2, DOCK10, ADAM10, NAP1L1, FSCN1, SNRNP200, YWHAH, ANXA11, TUBB8, CLTC, GMPS, ENG, EHD4, MET, TUBA4A, PLIN3, RPLP2, TSPAN9, CD44, TNS3, HNRNPA3, PXN, PTGES3, ENO2, CCT8, NCAM1, USP5, LARS1, PSMD8, CD276, UBE2N, CPNE8, SCRN1, EIF3M, ADH5, EMB, EGFR, PARK7, VIM, CORO1C, TXN, CAPNS1, EEF1A2, GCN1, MARCKSL1, TNPO1, TPBG, MAP4K4, RBBP7, PFKP, NUDC, EPB41L3, SH3KBP1, PDCD6, LAMC1, TCP1, MSN, PSMA2, PSMB3, PPP3R1, PSMD11, TINAGL1, HMGA1, RPL12, SERINC3, PGK1, STXBP3, SNX33, PLSCR1, ECPAS, ATIC, CD59, HNRNPA2B1, FARSA, CYFIP1, KPNB1, EPN1, PSMA4, CADM1, CALML5, FTL, S100A16, SH3BGRL3, HSPH1, COPA, TAOK1, PTPRK, MYOF, GDF15, FLNB, EPHB2, AP2B1, RPS27, CD55, S100A13, EIF2A, CCT7, HNRNPD, ARPC1B, UAP1, RPS9, NDRG3, XPNPEP1, GAPDH, LYPLA2, NPC1, PSMB1, CD47, RPS8, SCARB2, RAB8B, DSP, PSMD4, SQSTM1, WDR1, DYNC1H1, RARS1, BSG, SLC44A1, RNH1, EIF3L, DOCK9, FARP1, SUPT16H, GDI2, RPS20, CTPS1, ALCAM, MVB12B, GNA11, MINK1, MYL6, DLG1, CPNE3, CHMP6, YBX1, STIP1, ADRM1, RRAS, RPS7, PLAT, GRN, UBA6, TUFM, GNAS, ECE1, RAB34, ITGB3, YWHAZ, PTBP1, CMTM6, GSTO1, PLAU, RP2, SRP9, TNC, PHGDH, COTL1, RPS13, PSMD3, M6PR, ITGA1, GOT1, CDC42, VCP, SLC16A3, ZDHHC5, B2M, PTPRF, CNN3, PSMC2, XRCC5, HNRNPK, RFTN1, LAMC2, MYH9, RHBDF2, CCT3, ARHGDIA, PRDX2, SLC5A3, RTN4, LMNA, CYRIA, BRK1, CD63, FLNA, DSG2, LANCL1, RPS14, RPS11, EIF4E, RPL17, SLC6A6, IGSF8, ILF3, NECTIN2, PTGFRN, EIF4A1, EIF4H, FKBP1A, SLC6A8, RPS3, SRM, ARRDC1, RPL10, GNAQ, BASP1, GDI1, UBR4, DERA, IFITM3, ZC3HAV1, HMGA2, PLAUR, DHX9, RAB21, NAPA, NIBAN1, F3, LAMB1, OTUB1, NANS, LASP1, RPS2, UGP2, AARS1, RAD23B, NCKAP1, RPL14, YWHAQ, ATP1A1, PAK2, DCD, PSMD13, DDAH2, ACTR3, PPP1CB, DSG1, COL4A2, RPL27A, RPL28, CAPZA1, SLC5A6, SLC20A1, DNAJA2, UBA1, FLOT2, GLIPR2, KHSRP, GNAI1, TXNRD1, GLO1, FTH1, OXSR1, SDC1, FMNL2, HSPA8, CSRP1, CHMP4A, EEF1B2, EVA1B, NECTIN3, SH3BP4, TNFRSF10B, DSTN, RAB35, EZR, PACSIN2, LAMA5, RPL8, FLOT1, JAK1, RPL23A, EEF1D, DNPEP, ITGA5, CAPG, CTNNA2, GNG12, MEAK7, TARS1, HNRNPL, CAPN5, SLC30A1, WARS1, KPRP, CNP, WDR77, CTSB, SERPINE2, KLC1, EPRS1, RHOG, RPL18A, ATOX1, EPHA2, CALR, COPB1, PSMD10, RAB7A, FAM234A, DYNC1I2, RALA, ATP6V1A, ANTXR2, NIBAN2, RAP2B, RPS6, SND1, PSMC4, SCRIB, RACK1, DDB1, GIT1, SNRPF, CD99, EDIL3, COPE, ANXA5, SOD1, SLC7A5, PRKDC, PSMD1, LAMP1, CTNND1, EIF4A3, NAP1L4, STEAP3, MYO1B, CD99L2, BUB3, IPO7, PODXL, CAV1, ACSL4, LGALS1, FHL2, DDAH1, IARS1, CTAG1A, LDHB, PSMD6, ANXA1, DIP2B, S100A11, CAND1, PPP1CC, EIF4G1, FN1, RPL21, NRAS, EIF3D, TUBA1B, CLIC1, TENM3, CASK, GOLGA7, RTCB, AP2M1, MELTF, TSG101, UBE2V1, RAB22A, PI4KA, EIF3G, TAGLN2, PSMB8, SKP1, PGD, ALDOA, ARF4, MAP4, PDCD6IP, PLEC, TSPAN6, ABCE1, TRIP6, IDH1, PACSIN3, SLC16A1, PLSCR3, S100A6, PSMC5, PTPRJ, CAPN2, PRMT1, CBR1, SLC39A6, STK10, ASNS, ACAT2, TXNDC17, KARS1, PYGB, FAM171A1, LGALS3BP, PVR, DNAJC5, ITGB5, PLEKHB2, GLRX3, GNB2, PCMT1, CLDND1, CSDE1, COL6A2, PIP5K1A, ARHGDIB, CLIC4, ALDOC, CA9, QSOX1, PSMB7, ARPC4, ANXA4, H4C1, PRDX1, FARSB, PRDX5, NCSTN, PRMT5, PPA1, RAN, RHOA, DPYSL2, IGF2R, ACTG1, CACNA2D1, MYO1C, CD46, NID1, RPS17, G6PD, PSME1, ITGB1, IDI1, IST1, MTHFD1, SLC43A3, SLC7A1, PRSS23, WDR48, AFDN, HLA-A, VASP, XPO1, HSPA4, CDK1, ADGRL2, PSMD7, GNAI3, SLC39A10, PPIB, GANAB, BAIAP2, HNRNPU, ACTN4, IQGAP1, SDCBP, MPZL1, AXL, PSAT1, GNG10, AP2A1, RUVBL1, FABP5, NUMB, CD109, GSTM3, PCBP2, LAMA4, TUBB3, JUP, PLXNA2, EHD1, DHRS2, KIF5B, MCAM, EIF3E, SLC38A2, CTNNB1, CAP1, BTN2A1, SERINC1, TSPAN4, SCAMP3, JAM3, TPM4, TGM2, ADK, PEBP1, RAB1B, AKAP12, ITGA4, ILK, PSMB4, PAGE5, MME, GNG5, LAMB3, PSMB9, DDX17, CDH13, RCC2, SHMT2, VPS37B, AHCY, DCTN1, TPI1, MMP14, PSMC3, STRAP, ANXA2, PSMD14, CYRIB, CNBP, YWHAB, HSPE1, ATP2B3

Column: 41598_2018_33868_MOESM4_ESM.xlsx-CTTN_NTA_Nb2-T_Gene_names
Caption: set out to investigate the effects of ABP nanobody expression on EV release in MDA-MB-2**3**  Supplementary Dataset File 3
Genes (302): CCT2, YWHAE, VAT1, CDC42, RARS1, TXN, CHMP4B, CD59, RAP1B, CD151, RPL7A, H4C1, NRAS, TUBA1B, PGK1, TAGLN2, S100A10, TKT, RPL6, WDR1, YBX1, CCT4, HMGA1, NEDD4L, DSP, RPL8, TNC, ANXA1, MFGE8, MVB12A, CLU, RPS9, KIF5B, RRAS2, SRGN, DIP2B, GDI2, PHGDH, S100A16, PSMD13, CD82, HSPA4, ACSL4, CD70, RUVBL2, RAB14, RPS27, LGALS1, ANXA11, SYNCRIP, FAS, MSN, EFNB1, RPL15, PVR, TCP1, EVA1A, PSMA7, BSG, CFL1, ATP1A1, COL6A1, HNRNPA2B1, PLXNB2, HNRNPK, ITGB5, MYL6, CD55, MARCKSL1, SLC7A5, PSMC5, COL6A3, FLNA, CLTC, MYO1C, PKM, CCT7, YWHAG, AHCY, CYRIB, EVA1B, YWHAZ, SNAP23, PSMD2, SLC16A1, SOD1, RPL7, RAP1A, MPZL1, GNB2, RPS3A, ATP2B4, RPS23, RAP2B, TFRC, PLSCR1, CACNA2D1, PSMA5, CCT5, PLEC, ENO1, ENG, VCL, RUVBL1, PLAT, DCD, PSMD1, PSMD6, CPNE3, FTH1, SLC2A1, ITGA4, CCT3, ITGB6, TSPAN4, VPS28, EPB41L2, S100A6, GOLGA7, FTL, SLC29A1, MELTF, JUP, VIM, EEF2, EPHA2, RPL14, GSTP1, RHOG, B2M, EHD1, PRSS23, RPS8, GNG12, TSG101, RPSA, RPS25, PDCD6, RPL21, GNB1, ITGAV, RPS6, ADAM10, CNP, IARS1, CYFIP1, JAM3, CD109, RAB7A, TSPAN14, SLC39A6, LMNA, HNRNPD, ITGA3, FLOT1, RFTN1, ANXA6, ANXA7, DNAJA1, PFN1, ATIC, MYH9, HSPA9, RALB, CD276, RPL30, CD44, TTYH3, ANXA5, PSMA1, PSMA3, LGALS3BP, GAPDH, NIBAN1, RPL3, LAMB1, IGSF8, LOXL2, EPB41L3, RAB5C, GNAS, ITGA6, ARPC1B, RPS16, CAPZA1, LAMC1, RPL13, MME, PTGFRN, ITGA5, NDRG1, CLIC1, RPL18, RAC2, HSPA5, MCAM, PCBP1, MAP4K4, RALA, RPS4X, FN1, TLN1, NRP1, CD63, HSP90AB1, RPS20, AHNAK, C1QBP, GNAI3, RPS2, SLC3A2, RAB10, VPS37B, LAMA5, SLC1A5, ABI1, YWHAB, RPL23, ARHGDIA, ATP1B1, HSP90AA1, ALDOA, FASN, LAMA1, RPS3, RPL27A, CD81, HSPG2, NPM1, RPL4, ACTN4, HSPA8, CPNE1, RPL12, TPI1, EHD4, ATP1B3, HLA-A, EDIL3, CSPG4, PDCD6IP, PRDX6, NUCLEOLIN, CCT8, ACTG1, PLAU, ITGB1, NCAM1, TSPAN9, PSMC1, ADAM9, ATP2B1, COL6A2, RPL24, CD47, GNAI2, EIF4A1, RAN, YWHAQ, AGRN, STXBP3, CAD, RPS14, LDHB, LCP1, PSMD11, LDHA, SDCBP, SLC16A3, STX4, ANPEP, DNAJA2, CD99, DDAH1, ARRDC1, PPIA, PODXL, FLOT2, ITGA2, EGFR, SDC1, S100A11, PLAUR, EPRS1, TUBB, IQGAP1, BASP1, MMP14, SERINC1, CALML5, PRDX1, PSMA6, FMNL1, RPL18A, ANXA4, PAGE5, RHOA, RPL28, RPL17, ZDHHC5, ACTR3, SLC44A1

Column: 41598_2018_33868_MOESM4_ESM.xlsx-FSCN1_Nb5-T_Gene_names
Caption: set out to investigate the effects of ABP nanobody expression on EV release in MDA-MB-2**3**  Supplementary Dataset File 3
Genes (1064): FKBP3, TSLIG3A, DDAH2, SERBP1, COPS8, EIF6, XRCC6, RPL14, CCT8, CALML5, GSTP1, ILF3, DDX39B, MYO1B, COPE, PSMB2, IPO11, DIP2B, CIRBP, FTL, MAGEB2, EZR, NCAM1, GSTM3, PDXK, SNRPD1, AP2A1, UGP2, RPS20, PTPRJ, HNRNPH1, DYNLT1, MDH2, CFL1, PTBP1, TSPAN14, LAMB3, RPL9, SFPQ, AP2A2, NECTIN2, CD81, RPS3A, KPNB1, AIMP2, MMP14, CSK, CDH13, GNPNAT1, NCS1, RAB1A, EIF4E, RRAS, RPLP1, LUC7L3, BSG, MYOF, CD99, SKIC8, SNRPA1, GFUS, ALDOA, M6PR, UBA1, PDE12, ITGB1, RPS15A, TUBB2A, PSMA2, GNAQ, PSMD14, GNG5, CAPN2, ABCE1, ADH5, EPB41L3, EVA1B, HNRNPL, FAS, DDB1, RAB13, SF3B6, H4C1, ECE1, DDAH1, ITGB5, FERMT2, RAB7A, MYL6, ARPC4, LYPLA1, EHD2, RAB21, WDR1, SLC5A6, YES1, PCBP2, CD44, NAP1L4, H1-2, IST1, AIDA, RRM1, AGRN, ALDH9A1, IARS1, KARS1, EMG1, PEBP1, TLN1, PVR, MAPK1, PDLIM7, HSPD1, SERINC1, DCBLD2, STIP1, AIMP1, CAND1, PRKAR2A, RPS4Y1, RHOB, GNA13, MEAK7, CTNNA1, LAMA4, SEPTIN9, FARSB, EIF3I, ATP6V1B2, RPL5, ANXA11, TUBA4A, UAP1, CTSD, EXT1, SSRP1, PTGES3, PSMC1, KIFBP, PPP2CB, COL6A3, ARL4C, HNRNPU, SHMT2, PRKDC, GDF15, DIS3, PSMC4, NUMA1, RALB, MAP1B, STX4, CACYBP, DARS1, NEDD4L, RPL3, RSL1D1, HSPA5, IDH3A, MYH14, LARS1, IGFBP7, GNG12, GCN1, PCBP1, MPST, EIF2S2, DPYSL2, ACSL4, EIF4H, VCL, EIF4A3, PLAUR, CSDE1, FN1, RPS17, RANBP1, DNM1L, PACSIN2, DBN1, AKR7A2, CASK, EIF3D, TRA2B, GIT1, PPP1R12A, PLAA, DYNC1I2, MTREX, HDGF, FMNL2, RPS4X, RPL7A, BROX, RPS21, PTPN12, GNB4, HNRNPA2B1, U2AF1, TUBB4B, CBR1, RAP1A, SNX33, PACSIN3, VTA1, YARS1, HNRNPUL1, RPL6, SERINC3, CPNE8, NRAS, CNN3, TUBB6, PLXNB2, EFHD2, PSMC3, SAE1, G3BP2, PLAT, RARS1, NPM1, PLCB3, WDR77, IGF2R, AHCY, DYNC1H1, NOTCH2, ITPA, PSMD6, SSBP1, CBX3, SLC3A2, RPL37A, COPB2, RPA3, G3BP1, XPOT, RFTN1, ARPC2, GRB2, CMAS, HP1BP3, TPP1, RAB5B, ACTG1, SRGN, XPO1, GANAB, XRCC5, S100A16, LGALS3BP, GPC1, SRRT, CCT4, IDI1, RPS15, COPG1, RHOA, CLTC, ATP2B4, SF3B1, RPL10A, FMNL1, HNRNPAB, ITGB3, RAB5C, APRT, GALE, DDX18, CLIC4, RPL32, NUCLEOLIN, PSMD13, HSPA8, BTF3, NIBAN2, PSMD12, MYH9, PDCD6IP, SERPINE2, HSP90AA1, ITGAV, ARHGEF1, HSP90AB1, KPNA2, SRPX, IPO5, DDX21, DCTN2, CPNE3, DEK, U2AF2, DERA, MMS19, FXR1, SRP72, ATP6V1H, COPS3, TNC, LRRC47, DLG1, S100A6, CRIP2, MCTS1, PRPS2, RHOG, ADRM1, KHSRP, NOP2, EHD4, SOD1, DDX3X, HMGB2, EEF1D, RPL7, FAU, PRPF8, SDHA, PSMC5, KLC1, LYN, APOBEC3C, GMDS, NME1, RPL35A, PSMB6, LLGL1, ACOT7, CAPZB, SF3A1, CCAR2, PKM, ZC3HAV1, DSG2, AKAP12, AP2B1, IFITM3, ATP2B1, NAA10, TPBG, MAT2A, SLC39A14, SRSF3, PSMD10, PAK2, ACLY, HSPE1, PPP1CB, APEX1, RPS11, CDC42, TGM2, CHD4, EEF1E1, ITGA2, PLCD3, SRSF1, PSMD3, ANXA1, MCM2, PFN2, DOCK10, VAT1, TRIM28, TOP2A, CAV1, METAP1, RPL36, VPS35, LAMA5, FSCN1, FHL2, PSME1, COPB1, CD109, CCT5, LANCL1, LOXL2, NOP58, ABCF1, PSMB4, RPL11, HTRA1, TGFB1, RNH1, PFKP, PSMB7, NDRG3, UBE2M, FUBP1, PAPSS2, RPS13, PSMD7, UPF1, CTAG1A, CD82, GALK1, LYAR, HYOU1, RPL13, CAP1, FABP5, HSPG2, SLC30A1, RPS3, KIF5B, GNAI1, DNAJA1, ARPC1A, PAK4, SNRPE, RPS24, PLEC, MAP4K4, IPO7, CNP, EHD1, YWHAE, TUBA1B, DHX15, RAB23, TARDBP, VPS4B, MYO1C, RUVBL1, S100A10, ATIC, PCMT1, SMC3, SLC20A1, RASA1, PSMA4, HMGB1, MACF1, SLC4A7, YWHAB, NUDT21, STK24, FTH1, CORO1B, PHF5A, NCBP1, RPLP2, HNRNPH3, SH3BGRL3, LAMA1, PPP1CC, MCM7, EGFR, PPP3CA, ATP6V1G1, MAP2K1, ITGA4, MPZL1, DARS2, RHOC, HNRNPDL, SRP9, LAMC1, MSN, DCTN1, MCM6, EMB, ATXN10, GIPC1, TCP1, CTNND1, SLC16A3, LDHB, CCT2, ETFB, LTBP1, PLEKHB2, S100A13, CORO1C, MCM3, SUPT16H, STEAP3, NIBAN1, PSMD4, HNRNPM, ALDH7A1, CCT3, RP2, TNFSF9, AHSA1, PMPCA, ESD, LTBP3, RAP2B, SLC1A5, SEC13, SUB1, SLC5A3, RPS6, FLNC, RCC1, ACAT2, PRPS1, SLC16A1, MRTO4, COL4A2, LAMC2, ACTN1, NRP2, SSB, OLA1, NANS, AP1B1, STRAP, H2AC21, AHNAK, FLNB, TGOLN2, PPP1R7, PSMA1, CHLSN, MVB12A, NAMPT, MACROH2A1, DHX9, TPI1, THBS2, ARF6, EIF2A, EIF3K, DYNLT3, STXBP3, ABCC1, NOG, EIF5B, KRT18, EPB41L2, HGS, CMBL, CCN1, SEC31A, YWHAZ, IQGAP1, PRSS23, HLA-A, NUMB, PSMD1, GSK3B, DPY30, XPO7, JAK1, GNAS, RPL22, MELTF, GSPT1, RBBP4, RAB8A, RPL30, RAB10, PPAT, SNAP23, PDCD6, ANXA5, NARS1, IGSF8, GFPT1, ARCN1, PTGFRN, SND1, APP, KHDRBS1, F11R, RALA, CPSF6, RPL15, PRDX1, ALDH16A1, H1-0, TPD52L2, SNX6, ZYX, MME, LCP1, USP7, GNAI2, GAPDH, PAICS, RPS29, NAP1L1, CMPK1, NRP1, TWF2, MDC1, IGF2BP2, LASP1, TARS1, ACTR1A, EEF1B2, ATP1B1, SLC1A4, TSPAN9, HSD17B10, FEN1, PNP, G6PD, HMGA1, GNA11, STRN3, ANXA7, RPL21, YWHAG, TUBA1A, NCKAP1, NAA50, S100A11, TPM3, ATP5F1B, SMS, BANF1, NPEPPS, CAPN5, RBBP7, SF3B5, SRP68, ADAM10, ATP6V1A, RAC2, EDIL3, MUC19, NCSTN, PAFAH1B1, OTUB1, BZW1, GFM1, RECQL, SF3B3, PPP2R2A, METAP2, PFKL, RPL17, DDX17, RUVBL2, CTNNB1, TINAGL1, SRP14, SH3GL1, STK10, EPHA2, GAR1, LAMP1, SLC43A3, SDC4, LAMP2, PYGB, CDK1, ITGA5, MMP9, NIT1, CSRP1, RPS2, RPL13A, RDX, VPS37B, EIF3A, RAB14, UXS1, VIM, RACK1, ANO6, PA2G4, SLC7A5, PPIA, SEC24C, MATR3, RPL29, ARHGDIA, SLC2A1, LMNA, NACA, ACTR3, ILF2, SNRPC, NNMT, CSTB, PRPF19, LAMB2, OAT, ETF1, MCAM, MIF, IDH2, SEC23A, NUDC, DRG1, RPL24, PFN1, PSMD11, FHL1, RPL18A, TFRC, SMC1A, LUC7L2, GDI2, GCLM, CCT7, BAG2, HSPA4, ACTL6A, RPL23A, CHMP5, IMPDH2, CD63, NSUN2, SCRIB, TOMM34, SYNCRIP, ACADVL, PXN, SLC39A6, EPRS1, MCM5, ACAT1, SLC29A1, PLXNA1, UGDH, LGALS1, SRPK1, ETFA, COPS4, FBN1, ENO1, TKT, ARPC3, ADAM9, GNB2, ATP1A1, YWHAQ, DNAJB6, SNRNP200, CAPZA1, VCP, EEF1A2, IGF2BP1, MFGE8, ADAM17, CTPS1, FARSA, CAPNS1, RPS25, JAM3, ERBIN, LIMS1, ENG, SCAMP3, STC1, TSG101, COMT, HNRNPF, SLC44A1, BUB3, HSP90B1, CAB39, TUFM, PRDX6, SNRPD3, USP5, CSE1L, DNAJA2, RRAS2, TTYH3, SF3A3, PSIP1, EIF5, B2M, RPL19, NMT2, RPL34, TUBB8, PPP4C, AXL, CAD, NPTN, GNAI3, ECPAS, RAN, RPSA, RPS19, CNBP, FASN, RPL28, ME2, AFDN, VPS25, EIF4A1, CD47, FDXR, TAGLN2, FLII, DDX1, ABI2, ANOS1, CLUH, SNRPD2, TBC1D10B, CDK5, BASP1, CHMP4B, H3C15, PSMA5, SLC7A1, PLAU, PLOD1, TUBA1C, SLCO4A1, TUBB3, MAP4, CD59, TRIP13, VPS29, MARCKSL1, NUTF2, HNRNPK, DPYSL3, CYRIA, NOAZFP, USO1, RPL22L1, RPL35, BIN1, PCNA, TUBB, COL6A1, ACTL8, XPNPEP1, SRM, ALCAM, TTLL12, PPP2R1A, EIF3M, TNFRSF10B, DHRS2, NOP56, PSMA6, MAP2K2, CCT6A, DCD, TRIM25, RPS12, SF3B4, ATP5F1A, RPS16, NAA15, RAB35, RPS5, CLTB, ENPP1, UMPS, AARS1, GLO1, LONP1, CD70, CYFIP1, SYPL1, RTCB, PGD, TSPAN6, RPS8, RPL31, YWHAH, FLOT1, CSPG4, EHD3, RPL4, SLC39A10, NQO1, PSMD8, RPL12, USP9X, HMGCS1, RPS9, DYNC1LI1, EEF1G, SNRPB2, PSMB3, SEPTIN7, PDHA1, FLNA, NUDT5, RPA1, TNS3, ARPC1B, CYRIB, PSMC6, GART, H3-3A, CPSF7, NMD3, RPL27, LIN7C, ITGA6, NPC1, PSMA7, COL6A2, FKBP4, HNRNPA3, PSMB1, PPA1, SNRPF, HUWE1, SEC23B, DAZAP1, RPS18, HMGA2, SQSTM1, LAMB1, LPP, CDC37, RPS7, SMC4, SLC38A2, HARS1, ABI1, UBA2, RPS27L, DNM2, EIF4G1, STC2, EIF3H, GSTO1, DDB2, USP15, UBR4, GPI, ALDOC, DNPEP, GSTZ1, SRSF7, PRMT5, PGK1, NTN4, COPA, CPNE1, RPS23, PRMT1, PSMD2, NMT1, CTSB, CAPRIN1, ARPC5, DNAJB1, MOV10, QSOX1, PABPC1, DSTN, NIT2, WDR82, CLNS1A, HNRNPC, PMPCB, RRBP1, PHGDH, SRI, RPL10, PRCP, PSMC2, RCC2, SERPINE1, RHBDF2, PSMA3, ACTR2, CYFIP2, HSPH1, RPS27, EIF3B, PSMB5, VARS1, ZDHHC5, ARRDC1, VPS4A, CCN2, VASP, RPL8, CLU, RAP2C, ITGA3, YBX1, ITGA1, SRSF6, SDCBP, IDH1, TPT1, PARP1, MTHFD1, EIF3F, CLIC1, GMPS, ARHGDIB, PPIB, ANXA4, RAP1B, CS, GNB1, SKP1, CD151, EIF2S1, RPL27A, RALY, EIF3G, HSPA9, RPL23, ARF4, HDLBP, TXN, PLSCR3, ATP1B3, ACTN4, PSMB8, RPL18, GLRX3, USP14, CD276, XPO5, TRIP6, PEF1, CD46, LYPLA2, FUS, HNRNPD, UBA6, TNPO3, EIF3L, RTN4, VPS28, CAPG, TOP1, TNPO1, ADK, CAPZA2, CACNA2D1, EIF3E, DDX5, MDH1, ASNS, SEPTIN11, PLSCR1, FAM171A1, HNRNPR, BTF3L4, PREP, RPS28, WASF2, NDRG1, BRK1, FAM234A, NONO, C1QBP, EPHB2, ANXA6, PODXL, AHCYL1, EEF2, LDHA, ANPEP, RPS14, PABPC4, TSPAN4, AP2M1

Column: 41598_2018_33868_MOESM4_ESM.xlsx-MOM-FSCN1_Nb5-T_Gene_names
Caption: set out to investigate the effects of ABP nanobody expression on EV release in MDA-MB-2**3**  Supplementary Dataset File 3
Genes (45): RPS8, ACTG1, ITGB1, FABP5, HSP90AB1, LDHA, EPHA2, DCD, CFL1, F3, SDCBP, CD44, HSPA8, CALML5, AHNAK, ANXA5, GNG12, ALDOA, PAG1, SLC3A2, HSPA5, ITGA3, SLC2A1, CSTA, EDIL3, CD9, SLC1A5, H4C1, BASP1, HSP90AA1, RAB7A, RPS3, RPL18, PKM, ITGA2, PPIA, GAPDH, TPI1, PFN1, ATP1A1, ATP1B1, MYL6, ENO1, MACROH2A1, GNAI2
